Paper: PMC8159740 (part 3 of 6)
Source: Rummagene, which extracts columns of genes from supplementary tables. Genes are given as human symbols even where the study used another organism, and not in the table's order.

Column: 41380_2019_563_MOESM18_ESM.xlsx-Sheet1-Unnamed_5; 41380_2019_563_MOESM15_ESM.xlsx-Sheet1-Unnamed_4
Genes (949): L1CAM PEX7 CNNM2 PSAP KCNH1 KCNT1 MEF2C ABCD4 SNIP1 LBR GNAO1 DCHS1 NPC2 NHP2 THOC2 SC5D CLPB ADRA2B GRIP1 POMT2 CLCN4 HCCS SEPSECS PEX19 LAMA2 ABCC8 SMARCB1 GATAD2B PCCB ASH1L HLCS FANCC MAGT1 HPRT1 ALDH18A1 ABCD1 ATP1A2 PQBP1 TRIP12 DYRK1A NDP GRIN1 MTRFR ASPA PGAP1 DOCK8 RGS7 ZBTB18 HDAC6 HUWE1 ROR2 XYLT1 FREM2 TUBB4A DNAJC19 FGFR1 GNB1 FA2H TAF2 LAMP2 LIG4 SOX3 BBS12 TSEN54 TRIM37 ELP2 STIL HOXA1 NIN NALCN KLF8 TTC19 FANCA HAX1 ZSWIM6 H4C14 BLM FLVCR1 MT-CO1 TH NBN TBX22 CDK5RAP2 HIVEP2 IFT27 CKAP2L L2HGDH SLC35A2 BSCL2 SLC6A8 AGA MT-ATP6 POMGNT1 DMPK SYP ZDHHC15 STXBP1 AUTS2 RIT1 MT-CO2 IER3IP1 GNPTAB INPP5E GRIN2A CTNND2 ERCC8 PANK2 FRAS1 TSC2 SLC35A3 CBS SRPX2 PRSS12 GALE PHGDH GUCY2D UBE3B SYN1 MANBA EZH2 AKT3 AGTR2 MT-ND5 COL4A1 CPAP CRPPA MCPH1 ACTB COG1 CWF19L1 KNL1 EYA1 SHANK3 SGSH CREBBP ARID1B GPC3 TPI1 ZEB2 SYNGAP1 PAX2 CLN6 BRAF SMARCE1 DLAT SCN2A FGF14 AHCY TGFBR2 GJA1 EEF1B2 SETD5 NEXMIF EBP ATP8A2 ENTPD1 LARGE1 CNKSR1 FASN SASS6 TSPAN7 RFT1 RAB3GAP2 CDKL5 ROGDI OCLN SCO2 CDT1 ACVR1 ST3GAL3 AMPD2 ZNF674 ACAT1 PCNT FLNA GMPPB SLC33A1 EDC3 FUCA1 TACO1 TBX1 FAM20A COQ2 BBS4 PGAP2 KIF5C CDK6 SLC35C1 PORCN COL4A2 PIGW CAMTA1 TWIST1 PTEN PET100 CDH15 NAGA IQSEC2 LRP2 BRWD3 GRIN2B PURA ALG13 PHIP TMLHE PTCH2 SOX10 VLDLR OTC TGFBR1 GON4L ADA ATP7A DCX MECP2 AUH PPP2R1A ANK3 GCH1 ATP6AP2 AFG2A PNKP MT-CYB ABHD5 GPHN KCNJ6 UPF3B FGFR2 KAT6A SCAPER DNMT3B EMD PAX8 MTR NDUFS8 GATM SIX3 PUF60 CD96 ADGRG1 NKX2-1 PEX14 PRKCG PLA2G6 MOGS CHKB RALGDS AP4B1 TIMM8A SALL1 BBS9 XPA RBBP8 FBXO31 PEX26 SFXN4 DDHD2 ANKRD11 MED17 MMUT GSS CLN3 COG8 ZBTB20 SLC31A1 SLC17A5 AP4M1 PAK3 PC PLP1 ALDH4A1 FBN1 RABL6 CPS1 MOCS2 ERCC3 UBE2A CA2 TAT AFF2 JAG1 PPP2R5D EXOSC3 PIGN MID1 H1-4 MAN2B1 RAD50 RBPJ HESX1 ASL ZMYND11 ASCC3 B3GAT3 HYCC1 COA8 SCO1 PRODH ATRX ATP2A2 SERAC1 QDPR ALG12 MED23 HDAC8 MAOA AIFM1 TERT HGSNAT LINS1 ATR LRP5 PSPH MGAT2 SATB2 HPD NFIX SNX14 TUSC3 PAFAH1B1 HMBS ZFYVE26 ATN1 WDR73 CRADD AMT RPS6KA3 HEXB FKTN FRY ADSL ZNF592 PIGL COL18A1 OFD1 DHCR24 HDAC4 SCN1A HADH ZDHHC9 RNASEH2B PNPLA6 CBL TMEM165 KIFBP ARID1A PEX2 TMEM231 MBD5 TBC1D24 GDI1 PEX3 COA3 PTS RAB40AL TGIF1 GLI3 CWC27 CASP2 ORC1 KCNK9 HCN1 PRKAR1A RNF125 TSHR KANK1 G6PD SUMF1 RPGRIP1L NT5C2 ERCC2 IFIH1 ARSA NAA10 DBT BPTF SMAD4 PAX3 CEP152 SDHA IKBKG ASS1 TG DPM1 TBC1D7 SOBP EFTUD2 ABCC9 ARL13B LHX3 PEX10 CACNA1F PSMB8 AGK ALDH7A1 SLC4A4 FANCB USP9X POLG ZIC2 MKKS HEPACAM GTF2H5 SHROOM4 STRA6 COX10 PAX6 PCLO CTSD WDR45 DMD TPP1 RARS2 RAF1 TPTE PCCA NR2F1 CDK19 RBM10 PEX1 ACTG1 ARHGEF6 FOLR1 PTPN11 HRAS TRMT1 PTDSS1 YWHAE SURF1 DHFR CDON KCTD7 GUSB ALDOA NPC1 RRM2B HERC2 KCNJ1 MKS1 METTL23 SETBP1 GAMT GCSH GPC6 COLEC11 B4GALT7 DHTKD1 ADAR COL4A5 HSPD1 RAB3GAP1 PIGT MASP1 AK1 GCDH CHAMP1 SLC9A9 ST3GAL5 NAGLU STT3A CUL4B TUBA1A FOXG1 ARHGEF9 PIK3R2 MCCC2 RPE65 IL1RAPL1 DKC1 PIGV NLGN3 SLC46A1 WASHC5 MPLKIP UBE3A UROC1 SMARCA4 AKT1 PECR POLR3A BBS1 RAI1 ZBTB40 PIGO CNTNAP2 CLN8 TUBB3 MBTPS2 FTSJ1 BRF1 EMX2 TUBA8 SMARCA2 RBM28 GRIA3 SERPINA1 OPHN1 MYCN FMN2 DHCR7 TTI2 SEMA3E RECQL4 HAL POGZ POC1A CCNA2 BCOR CCDC88C NSUN2 SNAP29 DOCK6 KIF7 CEP135 PHF8 VRK1 GLI2 ERLIN2 PPT1 KMT2A SNRPB TECR DYM MPDZ GABRA1 NAA15 PMM2 KCNJ11 MPDU1 GAD1 SOS1 MMAA BBS2 MLYCD GLYCTK SLC6A3 PEX6 DPYD BBS5 B4GALT1 SBDS EP300 SLC26A4 KPTN NEU1 UBR7 SRCAP VPS35 COX20 RUBCN GNS ALDOB EHMT1 NDUFV1 PEPD UPB1 PDP1 MED12 WNT5A FASTKD2 ARL6 SLC1A1 NIPBL CTCF POMT1 COX15 SPRED1 CC2D1A PDHA1 AP4S1 NDE1 NUP62 C2CD3 SRD5A3 MVK RNF113A PEX16 ARFGEF2 SLC5A5 PPOX EDA UQCRQ KIF1A GALT ALDH3A2 PEX13 AVPR2 SOX2 AFF4 PGM3 SAR1B ALG6 SPAST SMS TUBB2B ETHE1 FAR1 TBCE MCCC1 ZBTB16 FH POLR3B B4GALNT1 WDR45B NHS JAM3 ITPR1 FAM177A1 MTRR DNA2 IDUA ACSL4 SPECC1L SPG11 BBS10 COL11A2 ZCCHC8 CTSA GFAP SHH DDX3X DLD CHD4 DEAF1 NLRP3 EEF1A2 ITGA7 TWNK CSPP1 SYNE1 RNASEH2C TNNT2 PIK3CA LAMC3 TMEM67 D2HGDH SUCLA2 NDUFS4 SIM1 ARX NDUFS1 ZBTB24 KAT6B TFAP2A TSHB SUOX GNPAT TMCO1 CC2D2A MED13L PEX11B TFAP2B FGFR3 IGF1 KCNQ2 BUB1B SPART FOXP1 SPTAN1 ACO2 PGK1 NF1 WASHC4 CTDP1 GMPPA PUS1 FTO ALX3 GNAS IGBP1 ZNF526 MAGEL2 PLK4 LAMA1 PAX1 ZC3H14 ACY1 TMEM240 ATP6V0A2 CACNA1G STAMBP KCNJ10 DYNC1H1 GLDC ATP13A2 ALG1 KDM5C COX6B1 CYP24A1 LARP7 ALG3 ALX4 FOXP2 LYST GORAB MAN1B1 CCBE1 PTRH2 SLC7A7 AP4E1 PCDH19 OAT MID2 POU1F1 KDM6B SARDH ALG2 TRAPPC9 COG6 CASK KIRREL3 MTFMT ARSB RELN MFRP COQ5 BSND HEXA KMT2D NDST1 FKRP CHMP1A GLB1 SLC25A15 TREX1 ANO10 ASNS BCKDK DPYS TSC1 ZNF41 TCTN3 SLC6A17 KCNC3 MAF TMEM216 VPS13B PACS1 CLN5 KIF11 RAB18 SCN8A NSDHL TMEM237 HMGB3 THOC6 PRPS1 ATP5F1E PRKRA IRX5 BCAP31 AASS SLC9A6 KYNU ASCL1 OCRL COX14 FMR1 RAB23 TCN2 DAG1 GJB1 NDUFA10 SLC16A2 AP3B1 ACSF3 CLIC2 CRBN BCKDHB HCFC1 PIEZO2 TUBGCP6 IDS MAP2K1 DDX59 ZNF33A ACBD6 NDUFS2 FTCD MMADHC WDR81 UMPS NDUFS7 COX8A ERCC5 MCOLN1 DDX11 INPP4A NFIA PARP1 NECTIN1 SMPD1 TBL1XR1 EGF WDR62 CTNNB1 NOP10 CCDC88A CANT1 RAD21 ASXL3 SIL1 FOXE1 TBC1D20 NRAS NLGN4X YAP1 ACOX1 CHD2 ALX1 CRIPTO CYB5R3 ARHGAP31 ASPM PEX5 PYCR1 PRMT9 ERCC6 HMGCL CA8 MTHFR PLCB1 CAPN10 ARSL SDCCAG8 ATM NSD1 NDUFS3 SOX11 UBR1 NDUFA1 CHD7 VPS53 MGP ASAH1 LRPPRC TPO ASXL1 AHDC1 KDM6A BBS7 RTEL1 MMACHC GRIK2 DNM1 DUOX2 ARG1 C12orf57 AGPAT2 DIP2B BTD DPAGT1 NOTCH1 PTCH1 TRMT10A IFT172 PGAP3 CERS1 KIF4A TCF4 H3-4 GNPTG DMXL2 PAH MYO5A ADNP ARHGAP11A GPT2 ESCO2 SUCLG1 TRAPPC11 RTTN ELOVL4 PRRT2 DLG3 ADAT3 RAB39B TTC8 BCS1L RNASET2 KANSL1 GPI BCKDHA KRAS WFS1 MLC1 GK ZNF81 DCAF17 MAP2K2 SMC3 TMEM135 PDHX CYP27A1 THRB EIF2AK3 GJC2 MT-CO3 ARL14EP PEX12 HSD17B10 KDM5A FGD1 GLUD1 CLCNKA PDSS1 AIMP1 AHI1 TRIO NRXN1 APTX XPNPEP3 SMOC1 GM2A ZC4H2 ALDH5A1 RNASEH2A SACS PDE4D PDSS2 CEP290 SMC1A MOCS1 ABAT SLC2A1 SLC25A22 WWOX PHF6 AP1S2 DARS2 MAT1A SKI SLC12A6 SPR ADK PNP ATIC ZNF711 PTCHD1 RLIM NTRK1 SLC12A1 PDGFRA RPL10 CHD8 NDUFAF2 CLCNKB SHOC2 STT3B

Column: 41380_2019_563_MOESM18_ESM.xlsx-Sheet1-Unnamed_7
Genes (506): SLC6A1 CMIP MYOZ1 ZSWIM5 DNAH10 NTNG1 FAM47A SLC29A4 EXOC3 GALNT14 STYK1 ZNF548 ESR2 ASTN2 FGFBP3 MUC12 CACNA1E SH3KBP1 CIBAR2 CTNNA3 TECTA BRCA2 AGO1 GRPR CAPRIN1 GAS2 HYDIN RHEB KLF16 GADD45B KCNK7 LRRC4 CACNB2 CUX1 MYO5C WNK3 OR1C1 NDUFA5 EIF4E OPRM1 NR1D1 ERBIN EN2 SETDB1 CPT2 DUSP22 DPP4 USP45 BCL11A ROBO2 CXCR3 ZNF407 SLC16A3 DAGLA TOMM20 AVPR1A CDH22 DISC1 TAFA2 CDH11 PON1 ZNF713 DHX30 ERMN ZNF517 TNRC6B CA6 EPS8 RNF38 MACROD2 MBD1 DGKK CACNA1I PVALB PCDHA5 ST7 STX1A UBE2H AVPR1B SCN9A FGA PIK3CG OTX1 PDZD4 ZNF626 MET CLTCL1 NLGN4Y DAPP1 ARHGAP33 NINL CNKSR2 SLC22A9 GABRA3 ELP4 DUSP15 VIL1 CSNK1E SOD1 AR DPYSL2 TM4SF19 KCTD13 CBLN1 WASF1 PCDHA10 CACNA2D1 RANBP17 NOS2 DYDC1 PAX5 GRM8 RAD21L1 CYP11B1 SLC25A39 KDM5B PDCD1 C4B ADCY3 PSMD12 PTGER3 OR2T10 PCDH11X PCDHA1 PRR12 AMBRA1 TAFA3 PATJ NAALADL2 C15orf62 MAL PARD3B GABBR2 WNT1 TANC2 GABRA5 PCDHA7 CSMD1 HLA-G SPP2 PINX1 DRD2 INPP1 KCNJ15 CD38 ST8SIA2 MC4R LZTR1 TERF2 FABP3 NLGN1 ARNT2 LIN7B KCNQ3 RAPGEF4 WDR93 NEXMIF GRM1 SLC6A4 DNAH3 DAB1 SIK1 TRIM33 NUP133 SAMD11 RAB2A MBOAT7 CIMAP1D PPP1R1B DDC ATP1A3 EBF3 CHRNB3 PCDHA4 PER1 DIXDC1 PER2 TDO2 SNTG2 SAE1 HS3ST5 MSR1 CSNK1D NFIB SLIT3 RFX3 SRRM4 SLC25A24 CNGB3 BICDL1 ADORA3 SLC25A14 ARHGAP11B DNM1L TNIP2 CELF4 MBD3 TRAPPC6B CYLC2 DVL1 DRD1 TM4SF20 IFNGR1 NSMCE3 CNR2 VSIG4 SCN7A TPH2 ITGA4 NOS1 CHST5 SLC16A7 CAMK4 RIT2 CHRNA7 TAF6 PAK2 PCDHA8 KATNAL2 TRAF7 SGSM3 ZWILCH RAB43 PLAUR ITGB7 EPHA6 COP1 GRID2IP SBF1 PDE4A PCDHA2 WDR26 GLRA2 BRINP1 IL6 MTF1 IL17A NACC1 EPHB6 ARHGAP15 IL1R2 PGLYRP2 KCNJ12 BDNF MCC GDA CDH13 FHIT SUCLG2 CNTN4 RAB19 TGM3 DIPK2A MYO1A RPP25 SLC39A11 CD99L2 NXPH1 YY1 LRRC7 SEMA5A CLSTN2 CNTN6 RASD1 HECW2 NUDCD2 CUL3 IL1RAPL2 SDC2 SLC35B1 LZTS2 MCM6 MEGF11 TNN P2RX5 NIPA1 SDK1 GLIS1 PLPPR4 CAPN12 TRPC6 TAF1 FABP5 KHDRBS3 RBM8A LMX1B ABCA13 F13A1 PTPRT SHANK2 CEP41 PTK7 HSD11B1 ITGB3 HMGN1 CTNNA2 MNT DNMT3A TBR1 PXDN OR52M1 XPO1 HTR7 PRKN DRD3 NR1H2 PCDH15 LAT PLCD1 GRIK3 MAPK1 CNTNAP5 MOCOS FBXO15 MSANTD2 PCDHA13 AMPD1 GABRA4 MTOR NR3C2 SETD1B ILF2 DIAPH3 MUC4 SLC22A3 ZNF774 PHB1 PITX1 NR4A2 ZNF8 GPR139 ALOX5AP HTR3C BST1 RAB11FIP5 RHOXF1 PCDHA6 HTR1B OXTR IFNG AVP PYHIN1 RBMS3 KCND3 RNPS1 GRID2 THBS1 PCDHAC2 SLC25A27 SRGAP3 ESR1 WNT2 SYT17 GRID1 NIPA2 LILRB2 IL16 CRHR2 SLC27A4 KMT5B CACNA1H GNA14 PCDHA11 TET2 GLO1 HNRNPU USH2A PLXNA4 ACE TSPAN17 UCN3 XIRP1 DLX1 RAC1 GABRQ KIF21B FABP7 MYH4 TERB2 CACNA1B SCN5A DYDC2 MAPK3 AGMO PLN VRK3 DLGAP2 TRPM1 SOX5 GAN THAP8 IQGAP3 PTPRC PCDHA12 EIF4EBP2 SHOX PRSS38 TYR CNR1 SCP2 DDX53 EP400 DCUN1D1 LNPK UBL7 ESRRB RORA ZC3H4 RIMS3 PCDHA9 ERBB4 VASH1 OR2M4 SLC7A3 TBC1D31 KIT LEP GRIK5 CARD11 GSN DLG4 ATP10A BIN1 EMSY SYN3 POT1 ADAMTS18 HTR2A FBXO40 GPR37 SNAP25 CAMK2A SRD5A2 SERPINE1 HDC ASMT DLX2 ERG MTX2 MDGA2 AZGP1 NRG1 DVL3 ADRB2 CECR2 PCDHGA11 NRP2 KCNJ2 KRT26 PTGS2 MAPK12 PACS2 CELF6 LRRC1 GABRB1 RASSF5 HOXB1 KAT2B BCAS1 CUX2 FEZF2 EGR2 ETFB DLGAP3 DLX6 BCL2 SLCO1B3 APH1A LPL APBA2 HNRNPH2 SLC25A12 GRIK4 VDR CADM1 GRM4 OXT ANXA1 MIB1 COL28A1 DLG1 SNX19 PRKD1 PRICKLE2 FCRL6 NRXN3 FRMPD4 SCN4A ADORA2A EPPK1 NTRK3 NCKAP5 KMO TSPOAP1 ELAVL3 VIP ALDH1A3 NOS1AP FRK CHRM3 PCDH9 FOLH1 TAF1L GNB1L HTR3A KIF14

Column: 41380_2019_563_MOESM18_ESM.xlsx-Sheet1-Unnamed_8
Genes (39): DOCK1 HOMER1 EPHB2 KCND2 SETD2 ABCA10 PCDHA3 ZNF804A AGBL4 GRM5 CDC42BPB KHDRBS2 GABRG3 CACNA1D DEPDC5 GUCY1A2 GPX1 UBN2 PRKCB MYO16 SLC45A1 CNTN5 ATP2B2 NTRK2 TTN BIRC6 PSD3 ANKS1B HIVEP3 SLITRK5 DPP10 FAM135B KDM4C CACNA1C SASH1 APP POU3F2 ATXN7 CIC

Column: 41380_2019_563_MOESM18_ESM.xlsx-Sheet1-Unnamed_9
Genes (8): MAGED1 TSN CUL7 CDKN1B UNC80 FBXO11 UNC79 CNTNAP4

Column: 41380_2019_563_MOESM18_ESM.xlsx-Sheet1-Unnamed_11
Genes (195): MRTFB DPYSL3 PTPRB CAMK2B EXOC5 ZNF827 MYO9B LRFN2 RBFOX1 CACNA2D3 HECTD4 KMT2C CD276 WDFY3 SLC22A15 YEATS2 DIP2A FAT1 ZNF462 USP7 MBD4 CTTNBP2 CYFIP1 DNER PSMD10 NRXN2 PLXNB1 ACTN4 PRPF39 CX3CR1 GSK3B TCF7L2 MCM4 SYT3 ICA1 PRICKLE1 KLC2 INTS6 TCF20 PCDH10 ADCY5 DOLK GRIA1 PHF2 PPP2R1B NCKAP5L CDH8 TSHZ3 NUAK1 PPM1D ZNF292 NEFL EXOC6 FLT1 SPARCL1 PHRF1 SYNJ1 CDH9 NEGR1 MYH10 KIF13B GIGYF1 SCFD2 PRKDC NEO1 TBL1X GRM7 GPC4 STK39 JMJD1C EPC2 BRD4 TLK2 TOP1 CNOT3 GABRB3 MEIS2 CNTNAP3 HDLBP STAG1 LEO1 POLA2 RPS6KA2 MYO1E ARHGEF10 MBD6 DENR RB1CC1 SRSF11 CCT4 MYT1L GPR85 RNF135 STXBP5 MARK1 ELAVL2 SLC7A5 NPAS2 USP15 USP9Y BAIAP2 CHD5 SLC30A5 WAC KDM4B ATG7 SIN3A ZNF18 KIAA1586 GSTM1 SYNCRIP XPC KRR1 CLSTN3 TAF1C IMMP2L REEP3 GPD2 HDAC3 JAKMIP1 DSCAM NLGN2 LRP2BP FAN1 PLXNA3 UPF2 JARID2 SYN2 AGAP2 P2RX4 SND1 ACHE ZNF559 DOCK4 SSRP1 SYAP1 CGNL1 IL17RA CDH10 DIP2C GALNT8 ODAD4 CIB2 PCDH8 UNC13A QRICH1 ADARB1 CDK13 ZNF385B DAPK1 SLC38A10 SMG6 CAMSAP2 CCNG1 FBXO33 MSN LRFN5 EFR3A TUBGCP5 TBC1D23 TBC1D5 CHD1 EXT1 PDE4B LAMB1 SETDB2 OTUD7A CADM2 PNPLA7 TOP3B STAT1 UBA6 THRA DGKZ SLC24A2 MEGF10 IRF2BPL LRBA SLC30A3 CACNA1A TAOK2 DNAH17 SEZ6L2 CCNK ABCA7 P4HA2 ARHGAP32 PTBP2 ATP8A1 DCTN5 CNTN3 SHANK1 PPP1R3F ELOVL2 BTAF1

Column: 41380_2019_563_MOESM18_ESM.xlsx-Sheet1-Unnamed_13
Genes (22): UTRN NBEA GALNT13 EXOC6B CADPS2 GIGYF2 AGAP1 ARHGAP24 ATRNL1 GTF2I GOLM2 NRCAM SNRPN BAZ2B PREX1 RERE EIF3G KMT2E ATP1A1 NCOR1 DPP6 DOCK10

Column: 41380_2019_563_MOESM18_ESM.xlsx-Sheet1-Unnamed_14
Genes (9): GAP43 MAPK8IP2 CLASP1 GGNBP2 H2AZ1 MAOB KATNAL1 PDE1C KCNB1

Column: 41380_2019_563_MOESM18_ESM.xlsx-Sheet1-Unnamed_15
Genes (15): CD44 SLC1A2 SYT1 PCDHAC1 MED13 CCDC91 ROBO1 PPFIA1 NCKAP1 NAV2 DLGAP1 APBB1 UBE3C CHD3 APC

Column: 41380_2019_563_MOESM18_ESM.xlsx-Sheet1-Unnamed_18
Genes (7): KCNMA1 PRUNE2 SMARCC2 ARHGAP5 UBR5 DST MAP2

Column: 41380_2019_563_MOESM18_ESM.xlsx-Sheet1-Unnamed_20
Genes (5): RIMS1 AKAP9 YTHDC2 RBM27 ASAP2

Column: 41380_2019_563_MOESM18_ESM.xlsx-Sheet1-Unnamed_21
Genes (91): CTNND2 LAMC3 FOXP1 CHMP1A FOXG1 VLDLR TBX1 ASXL3 HCN1 STXBP1 RPS6KA3 KPTN TSPAN7 ASPM ADSL PTCHD1 DHCR7 KCNJ10 CCDC88C NLGN3 SGSH TH BRAF FGFR2 DNAJC19 VPS13B HDAC6 DDX3X TMEM231 PTPN11 HDAC8 AGTR2 TMLHE FOXP2 DOCK8 GRIN2B TPO MTR PCDH19 NFIX ADA NFIA CBS ZBTB20 FGD1 ASS1 PAH CACNA1F BCKDK DEAF1 PECR MAGEL2 AP1S2 CEP135 CLN8 PTEN HRAS POMT1 EEF1A2 GRIN2A ALDH5A1 DPYD KAT6A TERT NLGN4X HOXA1 AUTS2 NTRK1 ACY1 PAX6 KIRREL3 TTI2 ARHGEF9 PRODH SLC6A3 GRIP1 LAMA1 YWHAE AFF2 MFRP SLC1A1 GPC6 HDAC4 C12orf57 WWOX PIK3R2 ATP6V0A2 CNTNAP2 KDM5C UPB1 CYP27A1

Column: 41380_2019_563_MOESM18_ESM.xlsx-Sheet1-Unnamed_22
Genes (7): CDKL5 GABRA1 SCN2A GAD1 MAOA CHKB NF1

Column: 41380_2019_563_MOESM18_ESM.xlsx-Sheet1-Unnamed_23
Genes (12): PACS1 CTNNB1 MCPH1 IL1RAPL1 GRIN1 DCX ARX CHD7 RGS7 ABAT ZMYND11 POMGNT1

Column: 41380_2019_563_MOESM18_ESM.xlsx-Sheet1-Unnamed_25
Genes (72): PHF8 SRCAP OPHN1 MED13L SMC1A TRAPPC9 ALG6 SLC33A1 DMPK POGZ SLC9A9 RAB39B EP300 EHMT1 CHD2 LRPPRC MTHFR MED12 OCRL DDX11 RAD21 SCN8A MBD5 SLC35A3 CAMTA1 CASK MEF2C DMD PCCA UBR7 SHANK3 PLCB1 KANK1 TSC1 KDM6A SLC9A6 DMXL2 TBC1D7 NSD1 MECP2 BBS4 LRP2 UBE3A KDM6B MYO5A AFF4 SMAD4 AHDC1 CREBBP SPAST SYNGAP1 SLC7A7 CTCF SCN1A TSC2 ADK AMT CC2D1A TCF4 SYN1 TBL1XR1 RLIM ZBTB16 SMC3 FBN1 GNAS HCFC1 ZSWIM6 PEX7 PAFAH1B1 UBE3B KCNQ2

Column: 41380_2019_563_MOESM18_ESM.xlsx-Sheet1-Unnamed_26
Genes (6): PPP2R5D PCCB GRIK2 SETD5 SMARCA4 DYRK1A

Column: 41380_2019_563_MOESM18_ESM.xlsx-Sheet1-Unnamed_29
Genes (14): CEP290 SMARCA2 NAA15 AHI1 ANKRD11 ASH1L FMR1 CHD8 ITPR1 ARID1B ANK3 ATRX TRIO OFD1

Column: 41380_2019_563_MOESM18_ESM.xlsx-Sheet1-Unnamed_33
Genes (450): KLF8 SLC16A2 PPP2R1A ZDHHC9 FA2H SOX11 ROR2 SNAP29 DNA2 PAX3 CRADD CRPPA KCNC3 RNASET2 KCNJ11 SPR SLC35C1 SASS6 OCLN PEX6 PEX12 PDSS1 ERLIN2 DLG3 ABCC8 SLC6A17 PUF60 NUP62 PEX14 SLC12A1 ST3GAL3 SUCLA2 NDUFS7 CRIPTO ELOVL4 COX10 STT3A DPYS FRAS1 CDH15 GJA1 EXOSC3 POLR3A PIGT SIL1 SOX2 SHROOM4 CERS1 COLEC11 PGAP1 PTDSS1 TUBA1A NAGLU ARHGAP11A B4GALT7 CDT1 GAMT POLG BUB1B GNB1 ATP8A2 L2HGDH MAT1A FTSJ1 FANCA SLC46A1 DDHD2 RABL6 SUCLG1 PET100 SARDH TGFBR1 WFS1 MOCS1 SAR1B NAGA EEF1B2 COA8 VPS35 PMM2 COG8 NAA10 LHX3 GLI2 IRX5 PC NDUFS2 TWNK OTC FAM177A1 NDUFA1 RPE65 CD96 TMEM240 PRRT2 STIL PLP1 GALT HCCS ZBTB40 GLYCTK LAMP2 PEX26 SMS HEXA DPM1 NT5C2 TG STRA6 RUBCN CNNM2 TSHB TMEM216 RNASEH2C FANCC PTCH2 SKI ZNF526 H3-4 BRWD3 HYCC1 TTI2 ADGRG1 KCNH1 KIF11 MID2 TPP1 PTS HSPD1 AVPR2 KNL1 PQBP1 STAMBP NDUFS3 B4GALT1 ZNF674 ORC1 MT-CYB ADAT3 GCDH MAP2K1 GK SMARCB1 TFAP2A GPC3 KCNK9 AKT3 MOGS HEXB FKTN ZEB2 ASPA GCH1 GORAB KCNJ6 GALE BBS12 POC1A SOX3 GLDC GMPPA ERCC2 PAK3 WDR73 IDUA HSD17B10 BCKDHA GPI PRSS12 NEU1 PAX2 SLC26A4 ETHE1 CDK6 ZDHHC15 FBXO31 KCTD7 HAX1 SALL1 HMGCL PORCN TREX1 NPC2 ALDH7A1 DOCK6 HESX1 CA8 GLI3 POU1F1 ARG1 AGA ZNF81 COL11A2 SHH QDPR ARSB DKC1 ACAT1 AK1 HPRT1 NPC1 TCTN3 ACO2 ARID1A XPNPEP3 MYCN SLC35A2 CLPB PGK1 PURA FRY IGF1 PDSS2 CDK19 BSND SYP PEX19 RAB40AL KIF7 WNT5A BCAP31 SUOX TBX22 ALX4 MAGT1 TUBB2B THOC6 SEPSECS ATP5F1E LINS1 POLR3B CYB5R3 PAX8 COL4A5 UQCRQ COX8A TPTE MLC1 MVK ASCC3 ZBTB18 NOP10 MT-CO1 MT-CO3 KYNU ZC4H2 WDR62 GUSB PYCR1 SC5D ST3GAL5 FGFR1 ARHGEF6 PSAP HPD TRMT10A AHCY GJB1 KCNJ1 NLRP3 TMCO1 MT-CO2 CPS1 MT-ND5 NDP PIGL IER3IP1 GTF2H5 ARL14EP CA2 TSHR NDUFS1 MGAT2 B3GAT3 CTSA FOXE1 TAT PLK4 DCAF17 PRKCG ALX1 PIK3CA DDX59 AKT1 METTL23 WDR45B TCN2 SLC31A1 G6PD CLN6 SLC5A5 ALDOB MID1 COX6B1 ADRA2B SLC25A15 FGD1 GUCY2D ZCCHC8 ARFGEF2 EDC3 PDGFRA CLCNKB BCOR IGBP1 ANO10 SHOC2 PEX11B CLN3 CLCNKA NHS FAM20A EZH2 UROC1 KRAS ATP7A MMAA NHP2 WDR81 ASCL1 RALGDS KIF4A LARGE1 NDUFS4 CASP2 PEX16 DNMT3B ALG1 HLCS GNAO1 YAP1 CCBE1 SOX10 COA3 UBR1 NEXMIF COX20 NDUFA10 ESCO2 FKRP CEP152 ENTPD1 SLC25A22 KIFBP IFT172 HAL COX14 UBE2A SNRPB MBTPS2 BBS1 RAB23 PHGDH MT-ATP6 SMPD1 TFAP2B SEMA3E PIGW ABCD1 SCO2 AGPAT2 CBL ZBTB24 PSMB8 ERCC8 COG1 PGAP2 FTCD FUCA1 XYLT1 SMARCE1 EGF MTRR TUBA8 GSS MCCC2 H4C14 FOLR1 AP4E1 CNKSR1 ASL PTRH2 ASAH1 TBC1D24 MKKS FANCB ATIC IDS BTD ATP6AP2 DARS2 TRMT1 SURF1 MASP1 MCCC1 NDE1 ERCC6 SMOC1 GATAD2B CLIC2 PRKAR1A HADH LAMA2 AFG2A SRPX2 NECTIN1 TECR EBP PRMT9 GM2A ARHGAP31 PAX1 NDUFAF2 PDHX PHF6 EDA APTX ALDH3A2 ARSL GFAP NKX2-1 EYA1 TMEM67 DUOX2 RNF125 DBT TWIST1 ATP2A2 CKAP2L WASHC5 ADAR CCNA2 B4GALNT1 PEPD LRP5 SIX3 CDON MMACHC PPT1 AFF2 SCO1 ALX3 SIM1 GCSH FLVCR1 MAP2K2 CANT1 MKS1 CYP24A1 PNP

Column: 41380_2019_563_MOESM18_ESM.xlsx-Sheet1-Unnamed_34
Genes (5): KIFBP ACSL4 RPGRIP1L JAM3 NDST1

Column: 41380_2019_563_MOESM18_ESM.xlsx-Sheet1-Unnamed_37
Genes (9): NALCN TUSC3 AMPD2 TRAPPC11 RAD50 PCLO ATM LARP7 RAB3GAP1

Column: 41380_2019_563_MOESM18_ESM.xlsx-Sheet1-Unnamed_38
Genes (189): COG6 FLNA RARS2 ABCD4 ACVR1 XPA SDHA TGIF1 TUBB3 NBN HMBS INPP4A TMEM237 MAN1B1 ERCC3 RBM10 PDHA1 ACTG1 MCOLN1 PDP1 PRKRA GJC2 PPOX AP4S1 HGSNAT RTEL1 COX15 FAR1 RAF1 TSEN54 SPRED1 LINS1 KMT2D FASN LIG4 MMADHC AIMP1 MED17 TUBGCP6 RRM2B MPDZ ACOX1 BBS7 WDR45 FGFR3 BBS2 CSPP1 MED23 ASNS AGK EIF2AK3 ZFYVE26 GMPPB MOCS2 ERCC5 MTFMT GNPAT RNASEH2A GNS INPP5E AP4M1 RBPJ ASXL1 COL18A1 AP4B1 DLD RECQL4 NSDHL ZNF592 PTCH1 PEX3 COQ5 CLCN4 DHCR24 ZNF41 PEX5 BRF1 PEX1 SLC2A1 SRD5A3 MMUT CC2D2A PRPS1 NDUFS8 DHFR OAT RAB3GAP2 PNPLA6 PIGV SNIP1 SPART ATP13A2 DLAT POMT2 PIGN BBS10 CHAMP1 CLN5 BCKDHB PEX2 BBS9 TNNT2 ALG12 BLM CAPN10 UMPS ZNF711 VPS53 DIP2B EFTUD2 TTC19 COL4A2 CTSD BCS1L SACS PGAP3 MANBA RBBP8 TACO1 WASHC4 GNPTG GPT2 ABHD5 CUL4B CTDP1 BSCL2 PNKP MTRFR SLC4A4 LBR ROGDI GON4L RTTN RFT1 ALG2 GRIA3 STT3B CDK5RAP2 NOTCH1 MAF PSPH EMD SLC12A6 GLB1 ARL6 TBCE THRB MPLKIP EMX2 MGP PIGO NSUN2 MAN2B1 PGM3 ZC3H14 PANK2 MLYCD RIT1 CPAP SLC17A5 ALG13 D2HGDH ALG3 AUH TIMM8A SFXN4 ITGA7 DHTKD1 ARSA COL4A1 RBM28 IFT27 FASTKD2 PUS1 PEX13 KANSL1 CWF19L1 AASS NRAS THOC2 NDUFV1 PEX10 ELP2 BBS5 DAG1 TRIM37 LARGE1 ALDH4A1 TBC1D20

Column: 41380_2019_563_MOESM18_ESM.xlsx-Sheet1-Unnamed_39
Genes (10): HIVEP2 BPTF CHD4 KIF1A NIN CCDC88A PARP1 FH ZNF33A CWC27

Column: 41380_2019_563_MOESM18_ESM.xlsx-Sheet1-Unnamed_41
Genes (19): RAB18 ATP1A2 FMN2 FREM2 SUMF1 SDCCAG8 TUBB4A FGF14 TMEM165 ZIC2 KDM5A VRK1 SERPINA1 PDE4D PLA2G6 ATR IKBKG MPDU1 SBDS

Column: 41380_2019_563_MOESM18_ESM.xlsx-Sheet1-Unnamed_42
Genes (36): TGFBR2 DPAGT1 LYST SOBP GDI1 HMGB3 TPI1 ABCC9 ACTB IFIH1 PIEZO2 SCAPER RNASEH2B DCHS1 TAF2 SERAC1 TTC8 FTO L1CAM JAG1 COQ2 C2CD3 ALDH18A1 ACSF3 DNM1 SPG11 SPTAN1 GLUD1 AP3B1 CRBN RNF113A GNPTAB TMEM135 SOS1 DYM SPECC1L

Column: 41380_2019_563_MOESM18_ESM.xlsx-Sheet1-Unnamed_44
Genes (104): KAZN RNF181 PDK2 AMZ2 SGSM1 NOL4L TYW1 DNAJC6 TTYH3 ZRANB1 CERS6 RPS6KL1 PRKCD H1-3 IDI1 NFAT5 RPE CDK5RAP3 PCDHGA4 GPR137C SAMM50 BMI1 JKAMP PHF1 RASL10B ENDOD1 RAB10 ABCC1 ST8SIA3 TNFAIP1 FBXO44 C2CD2L CAPN1 SV2B RANBP1 NEDD4L MAP2K4 SSH1 REEP6 PRRC1 HS6ST3 EDC4 RPL27A TTR MRPL45 GRN APC2 RACK1 ABL1 ACSL3 SDC4 MITD1 LUC7L3 EIF3L INTS10 HSF4 ZNF510 ATAD3B ARPC2 CNDP1 ANKRD6 POLH FBXO34 CMAS SETD3 POLR1D ABLIM3 ATP6AP1 KDM3B DOP1B ANO3 DYNLRB1 TENM3 TMOD1 ZFX MAP3K13 CRELD2 PSMD3 PIKFYVE ARHGEF7 MRPS7 FBRS FAT3 CNNM3 CAST TSFM PLAAT4 SFXN1 PSMA6 MGAT3 MMP17 STARD3NL CPT1C SPG7 ABHD10 HABP4 CHST11 SPTLC2 JMY ADGRB1 GLIPR2 MGRN1 HPS6 GINM1

Column: 41380_2019_563_MOESM18_ESM.xlsx-Sheet1-Unnamed_45
Genes (14): IL12RB2 BTBD7 SCYL1 DCC UPF1 PALS1 MTUS1 MAN2A1 HERC3 ZNF233 ZNF430 SH3GL3 PKP4 IPO13

Column: 41380_2019_563_MOESM18_ESM.xlsx-Sheet1-Unnamed_46
Genes (25): FAM135A GALNT15 NCAM1 NFX1 SON PLRG1 KCNN2 CCSER2 HLA-DRB5 CRLF3 GPRIN1 KNOP1 ADGRV1 TMEM25 ALMS1 MGA TCEAL4 SENP5 CYBB OSTM1 RYR2 SLC35G2 PHACTR4 DDX1 ZMYM4

Column: 41380_2019_563_MOESM18_ESM.xlsx-Sheet1-Unnamed_48
Genes (16): BLTP1 SBNO1 VPS13D SYNM MON2 CENPC BNIP2 KIAA0232 TBC1D15 CTR9 RETREG1 GABRG2 PRRC2C NCOA1 AKAP11 VPS41

Column: 41380_2019_563_MOESM18_ESM.xlsx-Sheet1-Unnamed_49
Genes (118): HIF1A CSTF1 MORC3 BBX KIAA1549L ECHDC1 FNBP1L FHOD3 EIF2AK4 JAK2 FRYL LAP3 LTBP4 CMTR1 PLEKHM2 SLAIN2 UBAP2L AP2M1 RBM14 GFUS CHST12 USP10 SLC71A1 FAM120B MDC1 BSN SPTBN4 BTBD8 ELP3 AKAP13 GANAB RALGAPB ITM2C RPRD2 FLNB POLR2A ST18 KCNJ3 LRP12 IBTK ATRN RNF112 MFSD6 LMTK2 SLC4A8 PWWP2A RUNDC3A UTP4 PRR3 TRAPPC10 RANBP2 MCF2L IFT122 TNKS2 CABIN1 NECTIN3 MAPKAPK3 PPP4R4 CORO2B ADGRA1 NDUFB5 TRA2A UTP14C AP5M1 RBM5 DHX8 MTA3 PRMT7 PLBD2 DNAJC13 WDR43 TOM1 LRRCC1 PRRC2B RNF213 MINK1 UBAP2 NOL7 PHF20 RAB26 CFLAR POR SMAP1 DNAJC1 CALD1 CEP170 USP42 ZSWIM8 DMXL1 LRRK2 BRSK2 MAP1S SCNM1 RASGRP1 KNDC1 MAP3K10 TTBK1 NGLY1 MEGF8 TRIM28 AFDN KALRN STX16 CHL1 SLC1A3 IGF2R RNF103 DNAJC10 ZMIZ1 DROSHA GLRX2 RBMX ZNF644 RABGAP1 PPP2R3C NMD3 PLXNC1 ITGA6

Column: 41380_2019_563_MOESM18_ESM.xlsx-Sheet1-Unnamed_51
Genes (32): GCC2 DOCK11 MAP7D1 MSH3 CCNL1 CCDC66 TPR ARCN1 MNS1 EIF5B H3-3B TUT7 ANKRD12 FXR1 KIAA0408 ZC3H6 DDX21 SZRD1 C3 SLC30A9 MACF1 WAPL PDE4DIP NDRG4 R3HDM1 ANKIB1 KIF1B ZHX1 RABL6 CD63 BRWD1 SCLT1

Column: 41380_2019_563_MOESM18_ESM.xlsx-Sheet1-Unnamed_52
Genes (109): IFT74 PTPRZ1 ITPRID2 HYPK DNAJC2 UFL1 CCDC112 OGFRL1 BLTP2 ELL2 SUPT16H COPS2 AMOTL2 COPA RASGRF1 ZC3H13 PTPRF SUGP2 DTNA TRAPPC8 NSD3 TMX4 LENG8 MGAT5 ATOSA VCP CALM1 STAG2 DMTF1 PCM1 USP47 RNF214 CDC42BPA ESF1 NASP RAPGEF2 ELP1 SIPA1L1 ANKRD17 HSPA8 LZIC OSBPL11 FAM184A OXSR1 HECTD1 GRIA2 WNK2 FGFR1OP2 PPM1G ZC3H15 DNAJB4 MAP1B CCDC181 KIZ RSF1 EIF3A FOXJ3 CNOT4 MAP1A SULF2 DRC11 RBM26 VPS13C REV3L PPP1R9B RAB14 STAT2 OSBPL8 CSGALNACT2 CAP1 RBM25 RPAP3 ROCK1 TP53BP1 NKTR ILF3 CDC40 N4BP2L2 YLPM1 TRIM9 CFL1 RAPGEF6 ZHX3 PPM1B TCERG1 KIF3A PRPF3 RRAGD CTTN AKAP6 IWS1 WASL LPIN2 PEG3 CLIP1 SECISBP2L PNMA8B DICER1 PLEC ZFYVE16 GABRG1 CEP104 PBX1 WDR33 ACADVL KTN1 SRSF5 CPLANE1 LMAN1

Column: 41380_2019_563_MOESM18_ESM.xlsx-Sheet1-Unnamed_54
Genes (93): PPIL4 SMARCA5 DKK3 TAGLN3 PNMA8A SLC14A1 EIF2AK1 NSMF FAM193A SLU7 KARS1 HNRNPR GABBR1 IL6ST H2AC20 ECH1 SCAMP2 RAB6A RAB11FIP2 HSPB8 PALLD ADD3 LSM14A CP SP3 SRRM2 AARS1 TSHZ1 PODXL2 NFE2L1 PAGR1 TPM3 STARD7 GABARAPL1 PRPF19 RTN3 TARS1 TSPYL2 USP16 SMU1 SELENOS AP2B1 ARL8B SYF2 NAP1L2 NR2C2 CDYL PHC2 CACYBP AHCYL1 ZNF117 ABR ZFP36L1 TTYH1 BSDC1 ANXA5 SEPTIN8 MDH1 ADAM23 SLC25A4 BNIP3L SUPT6H RPN2 GLG1 NUMA1 RBM17 DONSON ACOT13 CCDC186 DENND5B FBXL5 CYTH1 METAP2 HES1 DDAH1 BCAN DDX17 TACC1 MBNL2 EDF1 ATP6V1D ZFR MED4 MORF4L2 STAG3 CERK DDN TIAL1 AKAP1 MEF2D DNAJA2 UQCRB HYOU1

Column: 41380_2019_563_MOESM18_ESM.xlsx-Sheet1-Unnamed_55
Genes (404): ZNF443 DNHD1 SAFB2 TBC1D30 TLN2 NPM1 H3C10 ZNF471 CMYA5 PPP2R5C TSC22D2 GAS7 MORN1 TAF4B APCDD1 ZNF236 KLHL26 ADPGK ARRDC2 OLFM3 CLNS1A PCDHB8 HECW1 BROX NOP2 TFB2M LRRK1 LRRC73 HOMEZ SOD2 TBCEL N4BP2L1 TASOR2 APAF1 ATG12 CHGA MAST4 MSRA TMEM132D NAXD KHDRBS1 SLC22A4 TNC ZNF516 ZNF597 STX6 PALB2 RICTOR PMFBP1 TTC39C SERGEF VMAC MCF2L2 SVEP1 LDB2 ZNF391 MB21D2 FAM185A CBARP AFG1L SORBS1 MTHFD2L ANKRD30B USP51 SLAIN1 HS6ST2 USF3 OSBPL10 ZNF557 UBE2V1 TSPAN4 SARM1 DGKH POLI TTC39B TLE3 ZNF571 HNRNPUL2 CDIPT PRDM16 IFI6 ST8SIA4 CCT6A AK9 GPSM2 RCOR3 LCOR MEPE ZNF235 PTPRN TFAP4 SEMA4A RPL31 FAM107A USP3 NEDD4 PRKACB PLEKHH1 PDCD2 CCDC142 COBL PTPN4 ZNF678 TRIM69 STRBP ZDHHC23 RNF169 TAS2R43 TMEM187 POLG2 MRPL21 PCNX2 ZNF532 PDZRN4 TMEM120B PAIP2 ATP11B PLCL1 KBTBD8 KLHL18 MOB1B ZNF772 FAM227A AFF1 IFT70A RHOT1 RBMXL1 SH2B3 PBLD ALPL CEP43 SS18 POLR3G UBAC2 JOSD1 EWSR1 POLA1 CLGN DIDO1 MNMIP1 SLC25A26 TRO FBXO7 PRKG2 ZNF546 RPL18 RNFT2 CCDC7 KLC1 B3GNT5 ZNF749 RNF220 ZC3H18 SCAND3 CLYBL SLC2A13 LCA5 FLACC1 TNFRSF10B SLC60A2 BPNT1 NCEH1 MYRIP MRPL43 ZNF717 IL1RAP CCNC RPL13 LTBP1 CCDC78 NIPSNAP3A FSIP1 METTL3 CRACD RFFL PRRC2A PRDM10 MCM5 NEMP1 OXCT2 MRPS30 DNAJC11 ITGA8 C4A MED18 GIN1 CFI TSLIG1 RSAD1 PSMD2 RANBP9 LRFN1 WDR82 FBXO41 POLB BAP1 LEPR PPP1R3E IGSF3 ZNF493 ZNF701 EPHB1 RNF170 UXS1 GFOD1 MICALL1 ZNF527 CNOT9 RPL37A GAL3ST3 TMEM97 FAT4 FYCO1 CHAF1A ZNF875 UGP2 NCAPG2 ERC2 SNCA CLASRP CDH20 SSBP2 IGDCC4 ACSM3 FCSK ZNF568 GALNT6 ANO4 ZNF576 ANKDD1A LMBR1 EMC2 CCDC144A CROCC USP6NL KLHL13 RUNDC1 OLR1 SEC24D ENOX2 EIF3E THSD7A CYB5R2 MCHR2 ANXA3 OSBPL9 PPA2 HNRNPM ATP5F1C TARBP1 MED20 EPS15 SPTBN2 CLSTN1 CIBAR1 IPMK MIS12 KCNA3 RPS14 TMPRSS5 KDM7A TAS2R13 CCDC34 P2RX6 MEX3C OVGP1 TIMMDC1 MDGA1 TMEM185A METTL25 GPLD1 LINGO2 OMD USF2 ZNF790 THAP6 UTP23 HERPUD2 ZFHX2 ROS1 CDH7 JHY RPS6KA1 TKFC PCDHGB4 EML4 SPRY1 UPK3BL1 SEC62 N4BP2 KLHDC10 ZBTB34 CFAP69 TULP4 CCDC102B EMP2 COX11 NRIP1 NPY5R DDX10 CTSK ZC3H3 ZNF852 DGKI ANKAR CHMP4A SLC4A5 NFYA CYP3A5 ABTB1 PAPOLA HS3ST2 RAD18 CALML4 NWD2 ESYT3 ZNF264 PPP1R12C MTBP TIGD6 CALM3 ULK4 MVB12B MKLN1 AP3S1 PPP4R1 DNAI4 PNN INTS5 RTL10 DDX19B ARHGEF26 UBXN8 ZNF2 TAS2R19 MLIP NTM STXBP5L MORF4L1 ATXN2 MIS18BP1 ZNF346 ANKRD36C GPM6A ZKSCAN2 ADAM21 PTK2 RYBP GPBP1 CREB3L2 KCNAB3 REPS1 COL21A1 RNF215 ZFAND5 RENBP BCL9L LYG1 ERI1 KIAA1549 ZFP37 NPHP1 KLK7 SHROOM3 SYTL5 RNF138 BCO2 BTBD6 RNF13 COL19A1 KCNK12 DACH1 LRRFIP2 MYO10 AKAP8 CHM C1orf174 ARHGEF33 RCBTB2 DENND4A ZNF624 ETV6 TYW1B CCDC18 HAGHL NBPF12 HTR1A SPTB GTF2H1 SELENOI ZNF483 ZNF212 POMGNT2 GPATCH2L RADX TLE4 PKD2 YWHAZ TAS2R31 PCBP2 TET1 CCDC191 CLOCK ASAP1

Column: 41380_2019_563_MOESM18_ESM.xlsx-Sheet1-Unnamed_56
Genes (413): CABP1 RARS1 HLA-DQB1 ETNPPL SLC35E1 ZMPSTE24 MRPL30 INO80E ZFP2 CLTC BIVM WDR70 SMC6 SLC25A51 HSP90AB1 CC2D1B SORBS2 AARS2 RBM45 CUL5 PPFIBP1 GRB14 ATP2B1 DDX50 PUS7 DDX46 PMS1 CFAP44 RHOBTB3 PPWD1 PHF21A MZT2A MNAT1 GSPT2 MESD SAMSN1 ANKRD49 ZNF621 MAK SEMA4D PRPF38B KLHL24 ZNF814 RTN1 PTPN21 PTPRS RIOX2 NEMF ME3 RSRC1 RPL14 CEP70 CHD9 POLE DDX5 EEF2 TTLL11 PPP4R3B CAPRIN2 GAPDH METTL6 RABL2B DCUN1D4 ITGB8 TXLNG TECPR2 ESCO1 WDR20 FILIP1L ISG20L2 MDM2 PTPRA NPLOC4 TMEM131 PNPLA4 PDS5B ATP13A3 LRIG1 LRRC37A3 RNF10 CPSF1 XPO7 CDC14B SNX13 INPP5B ZNF354A MIA2 ANKRD52 UGGT1 NUP54 PLGRKT NCOR2 TEP1 CLK1 ALDOC TADA2A MLLT10 ITGB1BP1 ITPKC SLC24A5 ZCCHC7 RGS2 SRPK1 SHQ1 RALA ICE2 ZNF280D RPGR HDAC2 SANBR CDC37L1 SMPD4 CABYR MTMR7 EEF1A1 RHBDD3 ABCC10 ZZZ3 SDR16C5 FKBP3 FERMT2 MTSS2 DGKB STAU1 MED24 HEPH SPEF2 ATXN3 USP33 TOGARAM1 RIPOR1 NEK1 TASOR AGTPBP1 SLC7A6 CNOT2 MAGEF1 NECAP2 SPATS2L BTBD10 ECPAS LARP1B FARSB TARBP2 ACAD10 SCAF8 LAMA5 TTLL7 TRAM1L1 TPT1 POLR3C SPECC1 PSME2 DHX29 MBP RAPGEF5 CHUK MED16 RANBP3 SYT11 KANSL1L FOCAD AKAP7 ADAT1 SPATA6 CIRBP VEZF1 ASPH USO1 TMBIM4 CTXN2 PITRM1 CEP57L1 ZNF148 MIGA1 ABCA6 HEATR1 FIP1L1 PIK3C3 MAGI3 LONRF1 PRRG1 UCHL1 MICAL3 SPAG9 ZNF263 ZNF417 SUSD1 ABCA8 TMEM147 ATG2A CASP8AP2 MTERF4 NXT1 MYO1B RAD54B CASKIN1 ZMYM6 VAPB DHX16 LRP1B ZC3H8 DNAH7 CCNT2 KCTD18 ABCF1 GTPBP8 MORC4 RPAP1 OAS1 RPAP2 ZNF17 EIF4G2 CKB MUTYH TRIM38 HLA-C ZNF793 SSBP4 BAZ1A CAMKK2 CEP83 ARHGAP26 SLC5A11 NBPF11 CA14 STX10 TMEM177 C1orf50 CRB2 KHDC1 EIF4G3 FNDC3A EEF1AKMT2 SPIDR TENT4B CEP85 LNP1 ERICH3 MT-ND1 WDR41 MAZ ZNF439 COX19 ZNF880 PCDHB14 CYB5R4 CRIP2 SNX21 ZBTB35 SIRPB1 VRK2 MCM3 PSMD1 TRAF3 SLTM TNRC6C TBCA COIL RBM39 ZNF506 POU2F1 TTC17 PHLPP1 BDP1 DENND4B NBAS RPP38 MYO9A SATB1 LRCH3 PTOV1 RLF MARK2 DNM3 HNRNPA2B1 ANKRD36 HNRNPC TAF4 BRD10 ANAPC4 STAB1 ZNF253 MAPT ATP9B CRY1 DNAAF4 GDF11 TMA16 KANSL3 SYNE2 ASMTL GALNT2 FAM111A CSNK1G3 SLC12A2 ABCA2 AFTPH CALR AKR1C2 FANCL KRABD4 ARV1 POC5 MSH6 TIA1 PLS3 SECISBP2 DGKD ZDHHC11 ZNF609 FBXL17 PHYKPL NAV3 MRPS35 CSNK1A1 C11orf96 USP36 ACACA MYH11 ZNF3 AMD1 APPL1 LYVE1 PCYT1A SGIP1 RSRC2 SEPTIN5 ANKRD36B ADGRB3 RBM33 RGS12 CCNYL1 DPY19L2 ZNG1F CTSF GRK4 PRDM2 NWD1 DAZAP1 RPS6KC1 C1S MYOM1 FBF1 ABCA5 EML6 SDF4 GLCCI1 FAM133A NRDE2 THAP12 PTPN2 STRN CIAPIN1 ACAD11 GNE ZNF675 PRPF8 SQSTM1 APLP1 AGAP6 USP11 ATP5F1A CLASP2 KCNC4 SENP6 ANKRD18B QSER1 ADGRL3 PLIN2 LRP1 TDRD7 CAP2 CPSF3 TRAPPC13 BCL10 PPIL2 ZKSCAN1 LRRN1 PKD1 UTP20 CEP164 MAST3 MACO1 PRORP PSEN1 HSP90AA1 USP34 CFH TBC1D1 FBXO27 SLC37A4 SLC25A16 SLC3A1 LIG1 RRBP1 RALGAPA1 ASTE1 BMPR2 ZNF613 ETAA1 IFI27 WNK1 CLEC2B ANXA7 ZNF256 ZNF521 CDK8 RABL2A NUP98 GPR19 NEIL1 TCTN2
